Paper: PMC3581600
Gene lists read by software from the paper's tables and supplementary files (Rummagene). Names were converted to human gene symbols, whatever the organism studied; row order is not kept.

Column: supp_bgs372_Supplementary_Tables_for_Carcinogenesis_11_9_12.doc-2-Gene_Name
Caption: Supplementary Data
Genes (47): LMOD1 VIM PRDX1 ANXA1 CLIC1 PFN1 CALU P4HB COTL1 CFAP44 ROCK1 PSMC3 ANXA2 HNRNPA1 PRDX2 TOP1 VDAC2 CAT TUFM ASPM RBM4 PA2G4 MTPN ALDH1B1 CTSD PLIN3 HSPA5 PSMB4 PGAM1 PPIA NME1 ALDOA STOML2 ZNF25 GAPDH EIF5A ALB PCBP1 UQCRC1 PDLIM1 ALDH4A1 ENO1 RUVBL1 ATP5F1B NME2 PDIA3 AK3
